Gene lists read by software from the paper's tables and supplementary files (Rummagene). Names were converted to human gene symbols, whatever the organism studied; row order is not kept.

Genes (43): PECAM1, AXL, ERBB2, ITGA6, ALDH1A1, PTCH1, LIN28A, ITGA2, MYC, NOTCH2, THY1, JAG1, ABCB5, TWIST1, BMP7, CD24, ZEB2, ENG, CD44, FGFR2, DLL4, FLOT2, KLF4, BMI1, SOX2, NANOG, ITGB1, DKK1, ALCAM, ITGA4, CXCL8, POU5F1, WNT1, SMO, NOTCH1, ZEB1, PTPRC, ETFA, DLL1, MUC1, EPCAM, SNAI1, GATA3
Column: 41467_2019_13034_MOESM8_ESM.xlsx-Suppl_Fig_S13a-Unnamed_0
Caption: The source data underlying Figs. **1**  Source Data

Paper: PMC6834558
